Paper: PMC9519967
Source: Rummagene, which extracts columns of genes from supplementary tables. Genes are given as human symbols even where the study used another organism, and not in the table's order.

Column: 42003_2022_3985_MOESM4_ESM.xlsx-Oligo_1_and_3-Gene_names
Caption: the human Uniprot database. All raw mass spectral data is included in Supplementary Data **1**  Supplementary Data 1
Genes (113): ALB ANXA2 AP1M1 ASPH B2M BIN2 CALML5 CASP14 CBX4 CCDC106 CCDC39 CFAP44 CHMP1A CRNN CSTA DDX5 DLD DMD DNAJA2 DSC1 DSG1 DSG4 DSP EFS EIF2S1 EIF3B ERLIN2 FEN1 FLG FLG2 FLT3 G3BP1 G3BP2 GAPDH GAPDHS GBP1 H4C1 HEXIM2 HNRNPA0 HNRNPA2B1 HNRNPA3 HNRNPAB HNRNPD HNRNPDL HNRNPK HNRNPM HNRNPU IQGAP1 IRAK1 KAT5 KIF14 LARP1 LPO LRRC15 LRRC63 MAGEB3 MAP4 MARVELD3 MATR3 MBOAT1 MROH5 MTCL1 MYL7 MYO5C NCOA7 NFIB NONO NUCLEOLIN PCDHGA12 PIGR PKD1L1 PKP1 PLCXD3 POF1B POLR3C PRH1 PRSS3 PTBP1 R3HDM2 RAG2 RAPSN RBM4 RHBDF1 ROGDI RPF2 RTCB RYR1 S100A8 S100A9 SBSN SERF1A SERPINB12 SHROOM3 SLK SNCA SND1 SOS1 SPEG SPRING1 SRP72 SUGCT SYNE1 SYTL1 TMEM248 TMF1 TRIM31 VSIG8 WDR72 XAB2 XRN2 ZBTB38 ZMYM3 ZNF770

Column: 42003_2022_3985_MOESM4_ESM.xlsx-Oligo_2-Gene_names
Caption: the human Uniprot database. All raw mass spectral data is included in Supplementary Data **1**  Supplementary Data 1
Genes (312): A2ML1 ACACA ACLY ADCY10 ALB ALDOA ALDOC ALOX12B ANKRD62 ANXA1 ANXA5 APOD AQR ARG1 ATP5F1B AZGP1 BLMH BTF3 CA2 CALML3 CALML5 CANX CASP14 CAT CCDC15 CCDC39 CCT2 CCT3 CCT4 CCT5 CCT6A CCT7 CCT8 CDSN CELF1 CFAP44 CFL1 CHMP4B CHN1 CKB CLTC CNP COL1A1 COL1A2 CPA4 CPSF6 CPSF7 CSTA CSTB CTSD DCD DHX30 DNMT1 DSC1 DSC3 DSG1 DSP EEF2 EIF2S1 EIF4A3 ELAVL1 EMG1 ENO1 ERH ERLIN2 FABP5 FBL FKBP4 FLG FLG2 FTSJ3 GAPDH GGCT GLO1 GPI GSDMA H4C1 HADHA HADHB HAL HAUS3 HBB HDLBP HMGB2 HMGB3 HNRNPA0 HNRNPA2B1 HNRNPA3 HNRNPAB HNRNPD HNRNPDL HNRNPK HNRNPL HNRNPM HNRNPR HNRNPUL1 HOXD3 HRNR HSP90AA1 HSP90AB1 HSP90B1 HSPA5 HSPA8 HSPA9 HSPB1 IGF2BP1 IGF2BP2 IGF2BP3 ILF2 ILF3 IVL JUP KCTD12 KIF14 KLHL30 KPLCE KPNB1 KPRP KRT1 KRT10 KRT13 KRT14 KRT16 KRT17 KRT19 KRT2 KRT23 KRT27 KRT3 KRT31 KRT33B KRT34 KRT4 KRT5 KRT6A KRT6B KRT6C KRT7 KRT71 KRT75 KRT76 KRT77 KRT78 KRT79 KRT80 KRT84 KRT85 KRT9 LARP1 LDHA LDHB LGALS7 LMNA LRPPRC LSM4 LTF MAGEB3 MATR3 MCCC1 MCCC2 MDH1 MDH2 ME2 MIF MOV10 MYH15 MYO18A NACA NCCRP1 NME1 NONO NOP2 NOP56 NPM1 NSUN2 NTHL1 NUCLEOLIN NUDT21 P4HB PABPC4 PABPN1 PARP1 PC PCBP1 PCBP2 PCBP3 PCMT1 PDIA4 PGD PGK1 PHB2 PHGDH PKM PKP1 PLS3 PNMA3 POF1B POLR2H PPARGC1B PPIA PPIB PRDX1 PRDX2 PRH1 PRPF19 PRPF8 PRSS3 PSAT1 PSMA3 PSMA6 PSMB6 PTBP1 PTBP3 PTMA PUS7 RACK1 RAN RANBP1 RBBP4 RBM14 RBM28 RNH1 RPL10A RPL11 RPL12 RPL14 RPL15 RPL18 RPL18A RPL22 RPL27 RPL3 RPL30 RPL31 RPL4 RPL6 RPL7A RPL8 RPLP2 RPS12 RPS13 RPS15A RPS16 RPS17 RPS18 RPS19 RPS2 RPS20 RPS25 RPS3 RPS9 RPSA RTCA S100A14 S100A8 S100A9 S100P S100Z SBSN SEMG1 SERPINB12 SERPINB3 SF3B1 SF3B3 SFN SFPQ SHMT2 SLIRP SND1 SNRNP200 SNRPA SNRPB2 SNRPD1 SNRPD2 SNRPD3 SPRING1 SRP72 SRSF10 SRSF2 SRSF7 SRSF9 SSB SSBP1 SUB1 SYCP1 SYNCRIP SYNE1 SYNE2 SYPL1 TALDO1 TARDBP TCP1 TGM1 TGM3 TKT TMF1 TPI1 TPR TRA2A TRA2B TXN UBA1 UTP14A VIM XRCC5 XRCC6 YBX1 YTHDF2 YWHAB YWHAE YWHAQ YWHAZ
